Paper: PMC9015165
Source: Rummagene, which extracts columns of genes from supplementary tables. Genes are given as human symbols even where the study used another organism, and not in the table's order.

Column: Table_1.xlsx-FI-Genes_list-A2M
Caption: MF were enriched as measured by the false discovery rate (FDR) value <0.05 ( **Supplementary Table S1**)  Click here for additional data file
Genes (1632): F2RL1, GPHB5, NCK2, RBP2, MCHR1, DAZAP1, AVP, DNAJB6, IL20, AVPR2, OGFR, IL6ST, SEMA4G, SDC1, ZEB1, PTGER4, NRP2, NR2F6, NPFF, GNLY, CTSS, PGF, WFDC2, IL27RA, RPL8, CXCR1, LCN12, PRF1, PDGFRA, UBR1, DEFB105A, NDP, PCSK2, RAF1, MAP1LC3A, RBP5, DEFB1, INS-IGF2, HAMP, RXFP2, IL17B, CSF3R, HAVCR1, HSPA5, APOBEC3F, NMB, LYZ, IL15RA, CMTM1, NR2F1, TXK, DCK, IFNGR1, MLN, TAP2, VTN, TLR7, RNASEL, HILPDA, CRIPTO3, TCHHL1, ACO1, KITLG, SYK, FGF20, CGB2, IL3RA, IL19, MASP2, CTSE, DCAF7, GH1, TG, CXCR3, APOD, RAET1L, TANK, ELOVL5, TMSB4X, CER1, CHAC1, CS, NT5DC2, CX3CR1, CD40LG, IGF2, ANO6, GDF11, PIR, MLLT1, ANGPT4, SEPTIN7, PIK3R5, GRB2, IGF1R, CCL28, SLC38A1, ELANE, RGS4, S100B, IGH, IL36R, BCAT2, IL1B, FGR, HCST, AGPAT3, PGLYRP3, OBP2B, PGRMC2, FABP2, ESRRB, TYMP, PTPN6, SEMA3A, IL26, DEFB110, AQP9, KRAS, PSMD3, WNT5A, UCN, RSAD2, SOCS1, CRP, EDN2, STEAP3, SP1, DEFB115, IL27, RLN2, FURIN, ACTA1, FGF12, RASGRP3, DLL4, FGF18, FGF16, NRAS, PGLYRP1, FANCD2, CD82, TLR8, BMP8B, PDGFRL, GNRH1, BIRC5, PAK6, MARCO, OPRK1, TNFRSF8, TSC22D3, ATG7, SLIT2, IFNL1, DEFB107B, SLC2A12, SEMA3C, DDIT3, GPI, HLA-A, NOS2, PPARG, IL1R1, TINAGL1, NPPC, OSGIN1, HGF, SHC4, TNFRSF9, TNFRSF4, AGTR2, SAA2, MICB, S100A16, PTH2, CD1B, CGA, NR2F2, TLR4, PAEP, ACVRL1, WIPI2, S1PR1, GPX4, IL36B, SH2D1B, NR4A1, GLP2R, DECR1, OASL, CAPG, GABPB1, PROM2, RHOA, CRHR2, INSR, OPRL1, ESRRA, LURAP1L, PLXNB2, BMPR1B, STAT3, RXRG, SEMA5A, PSMC4, MT3, HBEGF, PEBP1, SEMA6D, IFNA6, ENPP2, NPY, RORB, BDNF, PEX2, RFXAP, PRDX6, HLA-G, ANGPTL1, TNFSF14, DEFB128, ATP6V1G2, KIR2DL4, NQO1, GDNF, PROC, ITGAL, TNFRSF13C, CGB3, SERPIND1, PRKAA2, ZNF419, PLXND1, IRF3, MAP3K5, IL10RB, B2M, OGN, IL38, ADIPOR1, SEMA4A, C8G, MSTN, CHGB, DUOX2, LACRT, RARG, IFNA5, PLAAT4, BPIFA3, PEX12, PIK3CD, MAPK14, MAFG, CYB5R1, INTS2, AGPS, FSHR, GRIA3, INSL3, IFNA2, PAK3, RAC3, TMBIM4, TLR1, CHMP5, PSMD2, PLXNA2, MAPK3, PRKCG, CRABP1, NCOA4, TNFRSF10B, PTGER3, NR1I3, GDF5, GSK3B, PSME1, S100G, SRC, ADM2, KIR2DL2, HLA-DRB5, CRIPTO, S1PR2, BPHL, SLC2A6, LYN, CD79B, ACKR1, DEFA5, SETD1B, IL17F, CELA1, RIGI, JAG2, TFAP2C, SKIC2, TPT1, TNF, KL, C5, RXFP1, CXCR4, ALOX15, TEK, PGD, FABP4, CRLF1, IGF2R, TNFRSF12A, MIOX, TK2, STMN1, GUCA2A, CCL8, ROBO1, AGRP, PIK3CG, BMP1, AEBP2, JAG1, BCL3, LTBP1, AKR1C2, SLC40A1, NR1H4, LHB, IL31RA, XCL2, NGFR, TNFRSF10A, GNRHR, CCL4L1, IFI30, PSMD1, CCL27, OXT, NR6A1, PSMD11, FIGNL2, OXTR, DUOX1, CTF1, FLT3, CALR, NODAL, ACSF2, CD14, ARRDC3, CARS1, LTF, TMSB15A, IFNG, GIP, CMTM6, CSF2, BCL10, SFTPA2, MYB, DEFB124, SEMA3E, LONP1, NR1D1, DEFA4, ULBP2, HMOX1, TSHB, CD72, SMAD7, CSF2RB, IL13RA1, ILK, RETN, CD3G, LCP2, LALBA, PSMD13, ZYX, TFR2, ADCYAP1R1, DKK1, GBP2, BPIFB4, VEGFD, RXRA, NFYB, NR2C1, HTR3B, CYSLTR2, SESN2, TAFA5, TNFAIP3, TNFRSF19, SEMA3B, MC4R, NTF4, HIF1A, CANX, CCN2, ACSL4, IFNA13, PLAUR, SCG2, FGF23, PDGFB, THBS1, SREBF1, HTR3E, FGA, HDGF, INHBB, LRRFIP1, PEX10, INSL4, NENF, PTGER1, NNMT, TFRC, FABP6, INSL6, CCL18, VLDLR, CXCL16, S100A9, LGR6, ACVR2A, HLA-DOA, SLC29A3, TRHR, NCR1, SEMA4B, PTH1R, IL24, PML, PTGFR, CAV1, PLIN2, PROCR, TYROBP, PIK3CB, BMP2, RFXANK, ATP5MC3, AIFM2, DAXX, GDF3, CCL11, CD8A, EED, MUC5AC, HRG, CCL15, LILRB3, IFNW1, HNF4A, IREB2, PTGS2, RARB, IL31, LGR5, IL17A, CCL17, PI3, LCN8, AGT, USP7, TNFSF8, ADM, APOBEC3H, HLA-DQA2, LCNL1, DEFB131B, FGF1, IRF1, IFNA4, STAT1, EGF, S100P, GRN, ISCU, DEFB114, PPP4C, PCK2, IL36A, ESR2, SEMA4F, MUC1, DDX17, IKBKG, ALOX5, SELENOI, CCL19, CCL3, TAPBPL, MTOR, HSD17B11, NFATC2, APLNR, TNFRSF14, BPIFA1, CXCL12, RAET1E, SCGB3A1, HLA-DMA, CX3CL1, FADS1, IL13RA2, LTBP2, HCAR1, MALT1, CDK4, KIR2DL3, HNF4G, WIPI1, SAT1, RLN3, AZU1, SOD1, CALCRL, FASLG, PLXNB3, PAK2, GALP, ADRM1, TNFSF11, LIMS1, SLC7A5, UBXN1, RLN1, BACH1, KIR3DL1, SCT, SLC11A1, FLT1, VDR, S100A8, S100Z, SSTR2, OBP2A, PSMD10, RAC1, ABCC1, IGL, CMA1, CDNF, PLIN4, DEFB119, HERPUD1, NPPA, TLR3, CD247, NAMPT, PDGFRB, HLA-DRB4, TBK1, PAK4, BMP5, IL18R1, CMKLR1, EPGN, NFATC1, IGK, ACVR2B, TOR2A, SUV39H1, NRG2, NPR1, IL15, BACH2, TRIM22, PI15, XCR1, VDAC2, ACVR1C, ARG2, VIM, HSPA1L, DEFB105B, IRF5, DEFB116, FPR1, NLRX1, IL13, DEFB127, PHF21A, EGFR, SAA1, C5AR1, SEM1, ECD, HMGB1, FLT4, FGF2, CD74, TXLNA, DEFB126, CD79A, ATG5, PPARA, MTCH1, BLNK, NR2C2, NOX3, DUSP1, UMODL1, CGB1, FLT3LG, PSMB8, IL21, PAK5, MMP12, CHGA, PLXNB1, TRIB3, FYN, TEC, CCL20, TACR1, IKBKB, PPP3CC, MTDH, IL17C, HTR3C, TGFA, ACOT1, GKN1, IL7, HIC1, IFITM1, PGC, CXCR2, MAP2K1, POM121L12, VAV3, OSM, DEFB106B, RFX5, IFNA17, NOX5, CD320, CRLF2, IRF9, SLC16A1, EDNRA, MAP3K8, SNX4, SEMA6B, CYP4F8, TF, PLXNC1, AKR1C1, RORA, CCR9, SFTPD, C3AR1, CRLF3, PTK2B, PRL, CSF1R, ITGAV, LECT2, RB1, SBDS, CHP2, DEFB130A, SHC1, PMP2, SOS1, LCN6, ADIPOQ, KIR2DS5, MPO, CIITA, PANX1, CNTFR, IL33, PDGFA, CCR10, FCGR3A, MC2R, FGF9, TAFA3, TNFRSF1A, CTSB, PRLR, IL17RA, MMD, PSMD14, CD1D, IKBKE, NMBR, IFNAR1, GPAT4, FCER1G, BMPR1A, CRABP2, SIRT3, IL34, TXNIP, CLDN4, BMAL1, NFKBIB, IL21R, CCR1, RXRB, IL17RC, TNFRSF1B, IL9, NOS1, MAPK1, CCL4L2, CDC42, IL2, CXCL2, PARK7, PTPN11, IL37, ECPAS, LOC102724971, RARA, DEFA3, TNFSF12, SLC39A14, CETP, MX1, DEFB136, CRIM1, LCN2, SLURP1, MBL2, NOD2, CCL24, MAP3K14, ISG20, AEN, TP53, CSH1, FGF21, CCL23, PLA2G2A, IL10RA, TXNRD1, CHUK, PPP3CB, BPI, FOS, ROBO3, MC3R, IL22, IL16, SPAG11A, HTR1A, TAFA1, SSTR1, PSMD6, PSME2, BMP3, IFNB1, GPHA2, PTGDR2, LTBP3, ANGPTL2, S100A6, AMBN, ALOX12, HLA-DQA1, NFS1, SLC2A14, CALCB, PTPRC, VEGFA, ASNS, SLC3A2, IFNE, PF4, YWHAE, IL1A, SLC2A3, NDRG1, TIE1, RAET1G, GNRH2, CSH2, TAFA2, TNFRSF10D, IDO1, MAPK9, LCK, APOBEC3A, IFNL3, AMHR2, GCG, CD70, ELN, IL6R, PRDX1, FZD7, ANXA6, RASGRP1, ENDOU, GLP1R, XBP1, SCP2, PIK3CA, DDIT4, SQSTM1, BPIFB1, HLA-DOB, VIP, SIRT1, ORM1, BPIFB6, SLIT1, GREM2, DRD5, LPIN1, IL7R, IL3, IL32, ADAR, LRP1, EPPIN, IL22RA2, FABP12, SLC2A8, PRDX2, ICOS, EIF2S1, CBS, WFIKKN1, ALOXE3, IL6, FAM3D, LTBP4, IFNL2, CCL25, CBLB, SPP1, NFATC3, BRD2, DEFB103A, TKFC, PLA2G6, MMP13, DEFA1, CYLD, NR5A1, AR, EDN1, FH, PDCD1, GALR2, OSMR, CDKN2A, CCR6, GPR17, PPP3R2, ESRRG, GABARAPL2, PRKAA1, GHSR, ACTG1, SOS2, FGFR4, HLA-DPB1, HTR3D, SEMA3G, HSPB1, VAV2, INSL5, LGR4, NGB, MAP2K2, CSF2RA, AGER, AVPR1A, ITK, TPM2, PGLYRP2, HFE, RELB, HLA-DRB3, NR4A2, ZC3HAV1L, BECN1, C3, CXCL3, TGFBR3, ANGPTL3, CISD1, TNFRSF25, SORT1, PIK3R3, ARTN, CCL3L1, PPP3R1, HSPA8, LRSAM1, CHMP6, POR, CCL2, IL2RA, HLA-C, SEMA7A, PSMD7, KDR, DEFB129, KCNH2, LCN15, NCF2, DCD, CGB5, ISG15, GHRL, NR5A2, BTC, NCOR2, GPT2, FGF22, FGFR3, NPR3, IFNA7, PPARD, BMP6, BMP15, PRKCB, SECTM1, GPER1, PSMC6, TNFRSF11A, LOC102723407, LCN10, IL1R2, PRTN3, IL11, AKT2, NTS, OPRM1, SDC2, IFNA1, PTEN, PPP3CA, PDYN, IL5, CREB1, CDKN1A, ULBP1, ENG, MYDGF, SSTR5, AGTR1, PDGFD, KIR3DL2, IL4, CD1A, HLA-DPA1, PSAT1, MIF, FADS2, ACSL3, PMCH, CCR7, FABP9, CCL14, CRH, MR1, CMTM8, TMPRSS6, FGF4, PSMD5, PDIA2, MCHR2, IDH1, KIR2DS1, TIMM9, RBP4, GH2, AQP3, JAK2, CD4, BPIFB2, LCE2C, BRD4, DPP4, NFATC4, GDF9, LHCGR, NEDD4, NR1H3, GABARAPL1, PTN, PTHLH, BPIFB3, INHBA, CCL26, ATF3, KIR2DS3, NOX4, DEFB131A, IL18, VIPR2, MLNR, ORM2, INHA, PLCG2, DHX58, PLSCR1, HTN3, CCR4, REG3G, AREG, AP3B1, GNAI1, KLRC3, SEMA6A, SLC7A11, KNG1, JDP2, CMTM3, SDC4, CCL3L3, TCF7L2, IL20RB, GLS2, ADIPOR2, CCR8, CGB7, ACKR2, PNOC, S100A3, S100A7, FPR2, DEFB135, DEFB113, NRG1, MANF, FGFR1, AURKA, CGB8, IL36RN, TSHR, CDO1, S100A14, NR0B2, CTLA4, LCN1, NRG3, MUC4, IL23R, TMSB15B, LPCAT3, FBXW7, VEGFC, INHBC, BRPF1, GDF7, FSHB, PPY, THPO, ISG20L2, CACYBP, GPR32, OSBPL9, PRLHR, RXFP3, EDNRB, CD1E, LIFR, CYBB, TNFRSF11B, ZAP70, UTS2B, HSPA6, CHP1, PLXNA1, PDGFC, CA9, CD81, JAK1, HTR3A, NCR3, MPL, PGR, ZFP69B, IL20RA, ICAM1, CLEC4M, IL23A, COLEC10, FGF11, CMTM5, PTGER2, BST2, HDGFL3, GPR33, EPAS1, CCN1, SDC3, CLCF1, CCR3, IFNA14, DRD4, IFNK, PPBP, DEFB132, INPP5D, IGF1, PAK1, DEFB125, IFNA16, SEMG2, MC1R, LANCL1, S100A10, OLR1, MDK, ATG3, DEFB134, NR3C2, SLC10A2, CCL4, DEFB130B, PSPN, CNTF, CMTM7, LPA, LTB4R, VEGFB, TNFRSF6B, PGLYRP4, TNFRSF10C, PLTP, NOX1, RPTOR, CCN3, FGF14, HSPA4, CDCA3, CXCL9, FAR1, GCH1, SREBF2, CALCA, OXSR1, IFNA8, CXCL17, DEFB121, TNFSF10, FTMT, LAT, S100A2, DEFB106A, CTSL, DEFB104B, BMPR2, GMFG, SPAG11B, DEFB108B, AKR1C3, HDAC1, IFNLR1, TAC1, MAPT, S100A1, CXCR6, CHIT1, SFTPA1, IL9R, LCN9, LBP, ROBO2, CARD11, PF4V1, PTAFR, MX2, HLA-B, IL12RB1, NFKBIA, ULK2, PROK1, PTK2, AQP8, UCN3, FXN, NFYA, INS, CCL13, CMTM4, TTPA, S100A7A, PHKG2, CMTM2, CDH1, FCGR2B, NPPB, VGF, CST4, CSHL1, KLRC2, DEFB118, TNFSF13, REG1A, YY1AP1, SHC2, GAL, RNASE2, CAMP, TNFRSF21, OPRD1, BPIFA2, LEFTY1, BID, HLA-DQB1, AZGP1, GDF15, ANOS1, TUBE1, CCL21, LMBR1L, APLN, CXCL5, PIK3R2, PYY, DEFB112, MAP3K11, LEPR, SELENOS, IL1RN, RABEP1, CISD2, HSP90AA1, CSRP1, CXCL14, GFAP, ALDH3A2, CXCR5, NR2E1, KLRD1, FAS, CCL7, TGFB2, HSPA2, LTBR, NR4A3, FGF10, IL17D, CD244, ALOX15B, HLA-E, FGF8, MASP1, EPOR, LIF, IL12A, TUBB3, AKT1, PCSK1, RORC, GDF6, CALCR, GPX2, ULK1, PPIA, HCK, UBC, CD1C, AMELX, CXCL13, PTX3, HTN1, HLA-DRB1, HLA-DRA, CCRL2, MSR1, KIR3DL3, CSK, HELLS, CXCL6, FGFRL1, S100A13, KIR2DL1, IFIH1, HSPA1A, ARAF, HLA-F, BRAF, TP63, IFNAR2, SEMA5B, THRA, CORT, CLEC11A, FABP3, ULBP3, HSF1, FGF3, AKT3, EBI3, TRPC4AP, GALR3, GDF1, STAB2, IRF7, ERAP2, GRK2, PSMC2, TLR2, UCN2, STING1, MMP9, ACKR3, NRP1, TGFB1, NGF, MT1G, DEFB103B, ADRB1, IL4R, NEDD4L, CD40, LEAP2, BNIP3, GREM1, BTK, LGMN, GRAP2, ESR1, FCGRT, AVPR1B, PRKCQ, GRP, AMN, FGFR2, VIPR1, CBLC, SCTR, FGF17, PSMD4, TGFBR1, ADA2, LAMP2, SYTL1, BPIFC, ESM1, FCGR3B, ICAM2, ATG4D, SLPI, BMP10, LTB4R2, PTGDS, RNASE7, IL2RB, HSPA1B, IL12RB2, RBP7, NTF3, SLC1A5, MAVS, ELAVL1, SEMA4C, ALOX12B, BMP7, KLHL24, ATM, APOBEC3G, SLC1A4, HRAS, F2R, LTB, CXCL11, OSTN, GHR, CYSLTR1, VAV1, EPO, CR2, NFE2L2, NR1D2, CSF1, S100A5, TNFRSF17, TNC, PEX6, DEFB4A, SHC3, NR2E3, TAPBP, EREG, SERPINA3, R3HDML, CXCL8, THRB, DEFA6, CKLF, TNFRSF13B, HLA-DMB, SH3BP2, TRIM27, CD22, GCGR, SOCS3, SRXN1, DEFB104A, ADRB2, FGF13, LEP, NRTN, RIPK1, ALB, CD48, EIF2AK2, CD209, EIF2AK4, IL2RG, KLRK1, TAP1, ANGPT1, FAM3B, DEFA1B, GDF10, NRG4, RBP1, FAM3C, PENK, TNFRSF18, HJV, SEMA4D, NFYC, SCD, S100A11, ACKR4, SPINK5, TGFB3, SEMA3D, VCAM1, HBA1, ATF4, GCLC, PEX3, ATF2, EGLN2, TNFSF15, TYK2, BAP1, TNFSF9, DEFB123, KLKB1, RAC2, GHRHR, CAT, IL11RA, IL25, PDIA3, ANGPTL5, KIR2DL5A, IL1RAP, FTL, MET, PTH, AMH, APOBEC3C, TRH, INHBE, SLC22A17, CXCL1, TAFA4, QRFP, NR0B1, NEO1, RABEP2, CTSG, GMFB, EDN3, CD44, JUN, NUDT6, UNC93B1, LYRM1, AQP5, PSMD8, BRD8, CASP3, TSLP, CD19, S100A12, OTUB1, IL36G, TRIM5, JUND, NCR2, SLC2A1, PLCG1, ITGB2, MICA, ANGPTL7, CCL5, GHRH, IFNA21, SH2D1A, IL18RAP, CD3D, ARRB1, FABP7, PSME3, CXCL10, STC1, CD8B, CEBPG, NCK1, SEMA6C, IFNGR2, CD28, PTH2R, GZMB, IFNA10, NFKBIE, NFAT5, AHNAK, RETNLB, PSMC1, IL5RA, ABCC4, NR1H2, TNFSF4, LTA, MTNR1B, ATG13, STK11, CSF3, MTNR1A, IL17RB, XCL1, PSMC5, FGF19, APOH, SST, ANGPTL6, BMP4, DEFB107A, KIR2DS4, GDF2, TMSB4Y, MIA, FGF5, GIPR, FNDC5, ACVR1B, LMBR1, CCK, UTS2, STC2, ERAP1, PTGDR, IL22RA1, PRLH, LEFTY2, CSPG5, CBL, COLEC12, IL33R, POMC, AIMP1, GOT1, BRD3, PLAU, EMC2, CCR5, OAS1, RELA, MAPK8, CCL22, ACADSB, IL12B, APOM, ZFP36, KEAP1, PIK3R1, PRKCA, SEMG1, NR3C1, BMP8A, PDF, FTH1, C5AR2, PSMC3, TNFSF13B, NFKBIZ, HSP90AB1, DMBT1, FCN2, ATG16L1, PLXNA3, CD86, NOD1, TGFBR2, NFKB1, IL10, BRDT, ZC3HAV1, IAPP, FGF6, PROK2, CCL1, FABP5, FGF7, IL17RD, RNASE3, RRM2, DEFB4B, ANGPTL4, TNFSF18, KLRC1, KLRC4, DES, PDK1, LIG3, NF2, CRHR1, CD3E, P4HB, TRAF3, G6PD, TMSB10, IL17RE, CCL16, GAST, PLXNA4, NR1I2, SEMA3F
